Paper: PMC10776601 (part 18 of 47)
Source: Rummagene, which extracts columns of genes from supplementary tables. Genes are given as human symbols even where the study used another organism, and not in the table's order.

Column: 41598_2024_51427_MOESM2_ESM.xlsx-8_ShScr_TMZ_Jensen_Enrichr-Unnamed_121
Caption: DMSO and shMfn1 TMZ cells, respectively, detected in three replicates per condition (Supplementary Dataset **S1**)  Supplementary Dataset S1
Genes (48): ADAMTS1, AGT, ANXA1, AP1G1, CD44, CDV3, CRLF1, CTNNB1, DCTN2, DLD, DNM1L, ENG, ENPP2, ERC1, FKBP1A, FLNA, GAPDH, GLOD4, GPC6, HNRNPC, HNRNPH1, KHDRBS1, KIF5B, KPNA3, LAMP1, LCP1, MTPN, PABPC1, PARK7, PDCD6IP, PLOD1, PLOD2, PPIB, PSMA2, PSMB5, RAB7A, RANGAP1, RHOA, RNPEP, SERPINI1, SF3B1, SH3BGRL, SLC25A5, SPP1, STX12, TCP1, TPI1, USO1

Column: 41598_2024_51427_MOESM2_ESM.xlsx-8_ShScr_TMZ_Jensen_Enrichr-Unnamed_122
Caption: DMSO and shMfn1 TMZ cells, respectively, detected in three replicates per condition (Supplementary Dataset **S1**)  Supplementary Dataset S1
Genes (47): ABI1, AGA, AHNAK, ANXA1, ANXA2, ANXA6, APEH, ATP1A2, BAX, BLVRA, CAMK2D, CAPG, CFL1, CKAP5, CSF1, CTSD, DNAJA2, DTD1, EEF1G, FH, GAPDH, GART, HNRNPC, IL1RAP, IST1, ITGA4, LGMN, MAPK1, MET, MFGE8, NAGLU, NAPA, PLOD1, PPID, PSMB2, RAB10, RAC1, RPL13, SF3B3, SIRPA, SMPD1, SNCA, TCP1, TIMP2, TKT, TMEM106B, TXNDC9

Column: 41598_2024_51427_MOESM2_ESM.xlsx-8_ShScr_TMZ_Jensen_Enrichr-Unnamed_123
Caption: DMSO and shMfn1 TMZ cells, respectively, detected in three replicates per condition (Supplementary Dataset **S1**)  Supplementary Dataset S1
Genes (48): ANXA2, ANXA5, APEH, ARF4, ATP6AP1, ATXN10, CA6, CANT1, CAPN2, CIAPIN1, CTSC, DLD, DNM1L, EFEMP2, EFHD2, EIF3A, EIF4E, FLNB, GRN, GSTP1, IDI1, LAMP2, LGMN, MARCKS, NRCAM, PAFAH1B2, PKM, PLIN3, PLOD1, PRPS2, PSMB3, RHOA, RNPEP, RPL10, RPL10A, RPL19, SF3B3, SIAE, SLC25A4, SLC3A2, SMYD5, SORT1, SRI, STX12, STX7, TKT, UBE2D2, VBP1

Column: 41598_2024_51427_MOESM2_ESM.xlsx-8_ShScr_TMZ_Jensen_Enrichr-Unnamed_124
Caption: DMSO and shMfn1 TMZ cells, respectively, detected in three replicates per condition (Supplementary Dataset **S1**)  Supplementary Dataset S1
Genes (46): AHNAK, AKR1A1, ALDOA, ANXA6, APEH, APEX1, ARF4, ARL3, ASAH1, ATP1A1, ATP6AP2, CD44, CTSC, DCXR, EFEMP2, EIF3A, EIF4E, ENAH, ENG, FLNC, FRRS1, GPI, GYG1, IPO7, LAMA4, NAGA, NRCAM, PAFAH1B1, PAIP1, PGAM1, PPP1CB, PSMB1, PSMB6, PSMD12, QSOX1, RAC1, RAP2B, ROCK2, RPL10, RPL12, RUVBL2, SNCA, TKT, TOM1, VIM, YWHAG

Column: 41598_2024_51427_MOESM2_ESM.xlsx-8_ShScr_TMZ_Jensen_Enrichr-Unnamed_125
Caption: DMSO and shMfn1 TMZ cells, respectively, detected in three replicates per condition (Supplementary Dataset **S1**)  Supplementary Dataset S1
Genes (43): AHNAK, ANXA5, AP2B1, AP2M1, ATP6AP2, CAPN2, CDH2, CNPY3, COPA, CRIP2, CTSB, CTTN, DLD, DNM1L, EFEMP2, ENG, FH, FLNA, GMPS, GNAI2, GPI, GSTP1, IPO5, ITGAV, MET, NEDD4, NPM1, PCNA, PDLIM1, PSMA4, PYGB, RHOG, ROCK2, RPL12, RPS2, RUVBL1, RUVBL2, SEC13, SEC23B, SF3A1, TIMP1, TPT1, TYRP1

Column: 41598_2024_51427_MOESM2_ESM.xlsx-8_ShScr_TMZ_Jensen_Enrichr-Unnamed_126
Caption: DMSO and shMfn1 TMZ cells, respectively, detected in three replicates per condition (Supplementary Dataset **S1**)  Supplementary Dataset S1
Genes (45): ACAT2, AGA, AHNAK, AKR1A1, ANGPT2, ANXA5, ARF1, ASS1, ATXN2L, CA14, CD9, CTSD, DBNL, EEF1D, FH, GAPDH, GART, GUSB, GYG1, HSPA1A, IDUA, LIMA1, MVP, NUTF2, PAK2, PKD1L1, PKM, PPP1CB, PYGB, QSOX1, RPL12, RPL13, RPL13A, RUVBL1, RUVBL2, SF3B3, SH3GL1, SLC3A2, SRI, STAT1, STRN3, STX12, TOM1, TSG101, YWHAH

Column: 41598_2024_51427_MOESM2_ESM.xlsx-8_ShScr_TMZ_Jensen_Enrichr-Unnamed_127
Caption: DMSO and shMfn1 TMZ cells, respectively, detected in three replicates per condition (Supplementary Dataset **S1**)  Supplementary Dataset S1
Genes (45): ACLY, ANXA1, AP2M1, ARF1, CACYBP, CAMK2D, CD44, CDC42, CORO1B, CST6, CTNNB1, CTSD, EIF5A, FLNB, GPC6, GPS1, HSP90AA1, KPNA4, MDH2, MVP, NSF, PAFAH1B2, PDIA3, PLAUR, PLIN3, PSMD13, PUF60, RAC1, RHOA, RPL10, RPL11, RPL18, RUVBL1, SF3B3, SLC3A2, SOD1, SRM, TCP1, TINAGL1, TOM1, UROD, USO1, USP9X, VPS4B, VWA5A

Column: 41598_2024_51427_MOESM2_ESM.xlsx-8_ShScr_TMZ_Jensen_Enrichr-Unnamed_128
Caption: DMSO and shMfn1 TMZ cells, respectively, detected in three replicates per condition (Supplementary Dataset **S1**)  Supplementary Dataset S1
Genes (44): AGA, AGL, AKR1A1, ARL3, ATP1A2, ATP6AP1, CANT1, CLIC1, CST3, CTPS1, GALNS, GSTP1, HEXB, HSP90B1, HSPD1, KPNA3, KPNA4, LAMB2, LAMP2, MYH9, NME1, NSF, P4HB, PAFAH1B1, PLEC, PPM1F, RPL10, RPL11, RPL14, RUVBL2, SEC13, SH3GL1, SIAE, SPTB, SRSF1, SRSF2, STAT1, STRAP, TIMM13, TIMP1, TINAGL1, TMOD2, TOM1, TYRP1

Column: 41598_2024_51427_MOESM2_ESM.xlsx-8_ShScr_TMZ_Jensen_Enrichr-Unnamed_129
Caption: DMSO and shMfn1 TMZ cells, respectively, detected in three replicates per condition (Supplementary Dataset **S1**)  Supplementary Dataset S1
Genes (42): ACAT1, ANXA2, AP2B1, AP2M1, ATP1A1, CFL2, CTNNA1, CTSC, DBNL, DLST, DNM1L, ENG, FRRS1, GALC, GANAB, GNAI3, GSS, GSTP1, HEXB, ITGA6, KPNA3, KPNA4, MAP2K1, MYH9, NAPG, PTGR2, PURA, RAB2A, RHOA, RPL12, RPL13A, RPL18, RPLP1, RPS27L, SQSTM1, SRSF1, TJP2, TPM1, TXNRD1, UBR4, VAMP8, YKT6

Column: 41598_2024_51427_MOESM2_ESM.xlsx-8_ShScr_TMZ_Jensen_Enrichr-Unnamed_130
Caption: DMSO and shMfn1 TMZ cells, respectively, detected in three replicates per condition (Supplementary Dataset **S1**)  Supplementary Dataset S1
Genes (43): ABRACL, ALDOA, ANXA1, AP2M1, ARCN1, ARPC1B, BCL2L13, CAPG, CDC42, CKAP5, CLN5, CTSB, CTSD, DNAJC9, DTD1, FH, FLNA, GAA, GNAI2, GPS1, IST1, KPNA3, KPNB1, MRI1, NAPG, NSF, NUTF2, PDXK, PLSCR1, RAB14, RPL12, RPLP1, RPS27L, RPS6, RUVBL1, SIAE, TNFRSF1A, TPD52L2, TPM3, TPM4, TXNL1, TYRP1, UGP2

Column: 41598_2024_51427_MOESM2_ESM.xlsx-8_ShScr_TMZ_Jensen_Enrichr-Unnamed_131
Caption: DMSO and shMfn1 TMZ cells, respectively, detected in three replicates per condition (Supplementary Dataset **S1**)  Supplementary Dataset S1
Genes (44): ANXA1, AP2M1, ARCN1, ARPC1B, ATP6AP1, CDC42, CLN5, CTPS1, CTSC, EEF1A1, FBLN1, FLNB, G3BP1, GLB1, GPS1, GRN, GSR, HSPD1, IST1, KHDRBS1, KPNA4, KTN1, LCP1, LIMA1, MAP2K1, MAPK1, MAPRE1, NME1, PDCD6IP, PKD1L1, PSMA7, PSMB6, RAP2B, ROCK1, RPL14, RPL19, RPLP0, RPS15A, RPS5, STX7, USO1, VPS37C, YKT6, YWHAZ

Column: 41598_2024_51427_MOESM2_ESM.xlsx-8_ShScr_TMZ_Jensen_Enrichr-Unnamed_132
Caption: DMSO and shMfn1 TMZ cells, respectively, detected in three replicates per condition (Supplementary Dataset **S1**)  Supplementary Dataset S1
Genes (43): AGRN, AHNAK, ANXA2, APLP2, CTNNA2, DBN1, DNM2, FARP1, FLNA, GNAI2, GPC1, GPNMB, GSTP1, HEXA, IST1, KPNA2, MET, MYADM, NAE1, NDRG1, NECAP1, NUTF2, PLSCR3, PSMB7, PSMC5, PTPN11, PUF60, RPL11, RPL15, RPLP0, RPS15A, RPS3, RPS3A, SF3B1, SLC3A2, STX7, TIMM13, TPI1, TPM1, TSN, TXNDC9, USP5, YWHAG

Column: 41598_2024_51427_MOESM2_ESM.xlsx-8_ShScr_TMZ_Jensen_Enrichr-Unnamed_133
Caption: DMSO and shMfn1 TMZ cells, respectively, detected in three replicates per condition (Supplementary Dataset **S1**)  Supplementary Dataset S1
Genes (42): ACAT2, ACLY, AGA, ANXA2, ATP1A2, CLTC, CTNNA2, CTSB, CTTN, DLST, DTD1, FKBP4, FLNB, GAA, GAPDH, GSTP1, HEXA, KPNA3, LAMTOR3, LDLR, MAPK14, MDH1, MGAT5, PDLIM5, PLEC, PLSCR1, PSMB5, PSMB6, PSMC6, PUF60, RAB14, RANGAP1, RHOA, SMYD5, STX7, THBS1, TIMM13, TUBA4A, TXNDC5, U2AF2, VPS37B, YWHAZ

Column: 41598_2024_51427_MOESM2_ESM.xlsx-8_ShScr_TMZ_Jensen_Enrichr-Unnamed_134
Caption: DMSO and shMfn1 TMZ cells, respectively, detected in three replicates per condition (Supplementary Dataset **S1**)  Supplementary Dataset S1
Genes (44): ABRACL, ACLY, ANXA5, ARL3, ARPC1A, ATP1A1, CANX, CCT8, CLTC, DNM1, DNM2, EPDR1, FLNC, GLA, GPC1, GPC6, HSPD1, NPC1, PAFAH1B2, PLD3, PROCR, PSMB2, PSMB7, PSMC3, RAB1A, REXO2, RPL12, RPL14, RPL19, RPS2, RPS27L, SEC24C, SNRPE, SOD2, SQSTM1, STAT1, TIA1, TNFRSF1A, TUBA4A, U2AF2, USP5, VPS37C, YKT6, YWHAH

Column: 41598_2024_51427_MOESM2_ESM.xlsx-8_ShScr_TMZ_Jensen_Enrichr-Unnamed_135
Caption: DMSO and shMfn1 TMZ cells, respectively, detected in three replicates per condition (Supplementary Dataset **S1**)  Supplementary Dataset S1
Genes (43): ACACA, ACLY, AGT, AKR1A1, ANXA11, ARPC1A, ATP6V1A, CAMK2D, CD44, CNPY3, CTTN, DLST, DNM2, FKBP4, FUS, GMPS, HSP90AA1, LMAN2, MINPP1, MYADM, NME1, NUTF2, PAIP1, PDLIM5, PSMB3, PSMB4, PSMB6, PSMC4, RENBP, RPL14, RPL19, RPS2, RPS3, SELENBP1, SNCA, SNX12, SORT1, TFPI, TMEM106B, TUBA4A, TUBB2B, USO1, USP9X

Column: 41598_2024_51427_MOESM2_ESM.xlsx-8_ShScr_TMZ_Jensen_Enrichr-Unnamed_136
Caption: DMSO and shMfn1 TMZ cells, respectively, detected in three replicates per condition (Supplementary Dataset **S1**)  Supplementary Dataset S1
Genes (42): ACAT2, ACLY, ADAM9, AGL, AHNAK, AP2B1, APEX1, API5, ARHGAP1, CKAP5, CLN5, CNN3, CST3, DBN1, DDX6, DNM2, EEF1A1, FARP1, FLNB, ILF2, KHDRBS1, MFGE8, MINPP1, PDLIM5, PKLR, PPP1CA, PSMA7, PSMB5, PSMB7, RASA3, RPL13, RPS3, SEC13, SF3A1, SNX12, SORD, SRSF2, TIMM13, TUBB2A, VAMP8, VPS37B, WASF2

Column: 41598_2024_51427_MOESM2_ESM.xlsx-8_ShScr_TMZ_Jensen_Enrichr-Unnamed_137
Caption: DMSO and shMfn1 TMZ cells, respectively, detected in three replicates per condition (Supplementary Dataset **S1**)  Supplementary Dataset S1
Genes (43): ACLY, ARHGAP1, ARL3, CNN2, CORO1B, CUL5, DBNL, DCT, DLST, EIF4B, FLNB, GFPT1, GSN, GSS, HSPD1, MAPRE1, MDH1, MINPP1, MTPN, MYH9, NRAS, PAK2, PKM, PLA2G15, PSMA3, PSMB4, PSMB6, PSMC1, PYGM, RAB11B, RPL13, RPL15, RPS15A, SOD1, SQSTM1, SRSF2, TNFRSF1A, USO1, USP9X, VAMP8, VCL, YKT6, YWHAZ

Column: 41598_2024_51427_MOESM2_ESM.xlsx-8_ShScr_TMZ_Jensen_Enrichr-Unnamed_138
Caption: DMSO and shMfn1 TMZ cells, respectively, detected in three replicates per condition (Supplementary Dataset **S1**)  Supplementary Dataset S1
Genes (41): ABRACL, AGA, AHNAK, AK2, ANXA1, CALD1, CANX, CAPG, CD44, CDH13, CTTN, CUL1, EEF2, GPC6, GPNMB, GSR, HADHB, HGS, HSP90B1, ILF3, KPNB1, MAPK10, MDH1, MDH2, NME1, NUCB1, PFAS, PSMA1, PSMB2, PSMB3, PSMB7, PYGM, RAB10, RPL15, RPS2, RTN3, SERPINB8, SQSTM1, SRSF2, STAT1, YKT6

Column: 41598_2024_51427_MOESM2_ESM.xlsx-8_ShScr_TMZ_Jensen_Enrichr-Unnamed_139
Caption: DMSO and shMfn1 TMZ cells, respectively, detected in three replicates per condition (Supplementary Dataset **S1**)  Supplementary Dataset S1
Genes (40): ACAT1, AGL, ARCN1, ARL8B, ARPC2, ATP1A2, CCL5, CIAPIN1, DNAJC3, DNM2, EEF1A2, EEF1D, ENG, GALNS, GSTP1, ITGA6, KPNB1, LDLR, LIN7C, MGAT5, MRI1, NUCLEOLIN, PDCD6IP, PFAS, PMEL, PSAP, PSMB1, PSMB3, PSMB4, PSMB6, PSMC6, RPL18, RPS2, SORT1, SQSTM1, STAT1, TCP1, TNFRSF1A, TUBA1A, WASF2

Column: 41598_2024_51427_MOESM2_ESM.xlsx-8_ShScr_TMZ_Jensen_Enrichr-Unnamed_140
Caption: DMSO and shMfn1 TMZ cells, respectively, detected in three replicates per condition (Supplementary Dataset **S1**)  Supplementary Dataset S1
Genes (42): ANXA2, ARL3, ARL8B, ARPC3, ATIC, ATP6V1B2, AXL, BCL2L13, CHMP4B, CYB5A, DDB1, GALC, GPC1, GSR, HNRNPA1, KLC1, KPNB1, LAMA4, LCP1, LIN7C, LMNA, MCM3, MDH2, PDCD6, PSMB1, PSMB5, PSMB7, PSMC5, RAB7A, RANBP1, RAP2B, RPL14, RPL18, SEMA4C, SIAE, SLC3A2, SRSF2, TCP1, TUBA1A, UAP1L1, VAMP8, VCP

Column: 41598_2024_51427_MOESM2_ESM.xlsx-8_ShScr_TMZ_Jensen_Enrichr-Unnamed_141
Caption: DMSO and shMfn1 TMZ cells, respectively, detected in three replicates per condition (Supplementary Dataset **S1**)  Supplementary Dataset S1
Genes (43): AAK1, ACTBL2, ADRM1, AGL, APEX1, ARL3, ARL8B, ASS1, ATIC, ATP1A1, ATP6V1H, COPA, CRIP2, CSE1L, CSRP1, ERP29, FLNA, G3BP1, HADHB, HNRNPA1, HSP90B1, HSPE1, KLC1, KXD1, LIN7C, LMAN2, LMNA, MYH9, NAPA, NPC1, PLIN3, PSMB4, PSMC6, RAB14, RPL17, RPS15A, SLC25A5, SORT1, SPP1, SQSTM1, STAT1, YKT6, YWHAZ

Column: 41598_2024_51427_MOESM2_ESM.xlsx-8_ShScr_TMZ_Jensen_Enrichr-Unnamed_142
Caption: DMSO and shMfn1 TMZ cells, respectively, detected in three replicates per condition (Supplementary Dataset **S1**)  Supplementary Dataset S1
Genes (40): ACAT2, ALDOA, ANGPTL2, ARL3, CD151, CORO1B, CORO1C, CSRP1, CTNNB1, DCT, DNM1, FKBP4, FLNA, FLNB, GALNT2, GLB1, GSS, IMPA1, LIN7C, MFGE8, MYH9, NAE1, PIN1, PLSCR1, PPP1CA, PROS1, PSMB2, PSMB5, PSMB6, PSMC3, RPL13, RPL17, RPS3, SF3B1, SLC3A2, SOD1, SORBS1, STAM2, STX12, TKT

Column: 41598_2024_51427_MOESM2_ESM.xlsx-8_ShScr_TMZ_Jensen_Enrichr-Unnamed_143
Caption: DMSO and shMfn1 TMZ cells, respectively, detected in three replicates per condition (Supplementary Dataset **S1**)  Supplementary Dataset S1
Genes (43): ACAT2, ACO1, AGRN, AHNAK, ALDOA, ALDOC, ARCN1, ARL8B, ATOX1, ATP6V1B2, BAG6, BAX, CCT8, CDC42, CDH13, COPB1, CORO1B, CST6, DLD, DNM2, DTD1, EIF4E, FABP5, FLNB, IMPA1, KPNB1, KTN1, LIN7C, MAPK1, MAPRE1, PFKL, PLOD1, PLTP, PSMB2, PSMB3, RAP2B, RTN4, SEMA4B, SF3B1, SMPD1, SOD1, TXNDC5, YKT6

Column: 41598_2024_51427_MOESM2_ESM.xlsx-8_ShScr_TMZ_Jensen_Enrichr-Unnamed_144
Caption: DMSO and shMfn1 TMZ cells, respectively, detected in three replicates per condition (Supplementary Dataset **S1**)  Supplementary Dataset S1
Genes (41): ACAT2, ACO2, ANXA6, APEX1, ATP6V1A, CIAPIN1, CORO1B, CORO1C, DCPS, DNAJC9, EIF4E, FLNC, GNAI3, GPC6, HSP90B1, KHDRBS1, KLC1, KTN1, LAMTOR3, MAPRE1, MET, MYH10, NPC1, PARK7, PDLIM1, PFDN2, PPM1F, PPP1CA, PSMB1, PSMB3, PSMC4, RAB11B, RAB7A, RPL19, RPS2, SEMA4C, SMPD1, STIP1, TIA1, TMEM106B, VAMP8

Column: 41598_2024_51427_MOESM2_ESM.xlsx-8_ShScr_TMZ_Jensen_Enrichr-Unnamed_145
Caption: DMSO and shMfn1 TMZ cells, respectively, detected in three replicates per condition (Supplementary Dataset **S1**)  Supplementary Dataset S1
Genes (40): ACAT1, ADRM1, ANXA6, APEH, ARL3, CNN3, CORO1B, CTTN, DCPS, DCT, EIF4B, FKBP1A, FUS, GAPDH, GFPT1, GLA, HSP90B1, KXD1, LCP1, LDLR, LIMA1, NAPG, NIT2, NUCB1, PAIP1, PAK2, PMEL, PSMB1, PSMC1, PSMC5, RAB10, RAP1A, RPS2, RPS3, RTN4, SLC25A4, SNCA, STX12, TIMP2, TPT1

Column: 41598_2024_51427_MOESM2_ESM.xlsx-8_ShScr_TMZ_Jensen_Enrichr-Unnamed_146
Caption: DMSO and shMfn1 TMZ cells, respectively, detected in three replicates per condition (Supplementary Dataset **S1**)  Supplementary Dataset S1
Genes (38): ACAT1, AGA, API5, CANX, CD44, CRELD2, CYB5A, DCT, EIF4B, FLNA, GLO1, GNAI2, HSP90B1, HSPA1A, IMMT, ITGB1, KLC2, MAPRE1, MARCKS, MYO1C, NAA15, NPM1, PLIN3, PSMC2, PSMC6, PUF60, RAB1A, RAP1A, RPL10A, RPL14, RPL19, RPLP2, SF3A1, SF3B1, TBCA, TIMP2, TSG101, VAPA

Column: 41598_2024_51427_MOESM2_ESM.xlsx-8_ShScr_TMZ_Jensen_Enrichr-Unnamed_147
Caption: DMSO and shMfn1 TMZ cells, respectively, detected in three replicates per condition (Supplementary Dataset **S1**)  Supplementary Dataset S1
Genes (42): ABI1, ACAT1, ATP6V1B2, BAG6, CAPZA1, DBN1, DCPS, EIF2S2, ENG, FLNA, GAPDH, GFPT1, GPNMB, GSN, HSP90AB1, IPO7, KTN1, LIMA1, MFGE8, MYO1C, PACSIN2, PFKM, PGK1, PSMC3, PSMC6, RAB5C, RAB7A, RAP1A, RPL13, RPL14, RPL18, RPL19, RPLP2, SERBP1, SNCA, SORT1, STAT1, TCP1, TIMP1, TPR, UBR4, USP14

Column: 41598_2024_51427_MOESM2_ESM.xlsx-8_ShScr_TMZ_Jensen_Enrichr-Unnamed_148
Caption: DMSO and shMfn1 TMZ cells, respectively, detected in three replicates per condition (Supplementary Dataset **S1**)  Supplementary Dataset S1
Genes (42): ABCF1, ABI1, ALDOA, ANGPT2, ATP6V1B2, ATXN10, CAMK2D, CCT4, CTNNA1, CUL1, EEF2, ETFA, FABP5, FLNB, GALNT2, GANAB, GLOD4, IPO5, LYPLA2, MAN2A1, MDH2, MGAT5, MYH14, MYO1C, NAPA, NSFL1C, PAFAH1B1, PFKP, PGK1, PGK2, PHB1, PLXNA1, PSMC4, RAP1A, RPL13, SEC23A, SIAE, SMPDL3A, SNCA, TIMP1, TMEM106B, VAPA

Column: 41598_2024_51427_MOESM2_ESM.xlsx-8_ShScr_TMZ_Jensen_Enrichr-Unnamed_149
Caption: DMSO and shMfn1 TMZ cells, respectively, detected in three replicates per condition (Supplementary Dataset **S1**)  Supplementary Dataset S1
Genes (39): ABCF1, AGA, AGL, AHNAK, AP1M1, APEX1, ARPC2, AXL, CAMK2D, CBR3, CD9, ENG, ETFB, FABP5, FLNA, GCLC, GPC1, KXD1, LYPLA1, LYPLA2, MRI1, NDRG1, PAFAH1B2, PGK1, PGK2, PLIN3, PLXNA1, PPP1CB, RPS2, SEMA4B, SERBP1, SF3A1, SMPDL3A, STAT1, STX12, TXNDC5, VIM, YKT6, ZYX

Column: 41598_2024_51427_MOESM2_ESM.xlsx-8_ShScr_TMZ_Jensen_Enrichr-Unnamed_150
Caption: DMSO and shMfn1 TMZ cells, respectively, detected in three replicates per condition (Supplementary Dataset **S1**)  Supplementary Dataset S1
Genes (39): ABI1, ACAT2, AGRN, AHCY, ALDOA, ARPC3, CAPZB, CD9, CPE, CTNNB1, DBN1, DTD1, DUSP3, ENG, FLNB, GNAI3, GOT1, GSR, GSS, HNRNPA3, IGFBP7, LMAN2, LYPLA1, MGAT4B, MYH10, NPM1, PGK2, PLEC, PLIN3, PSMC1, RAB1A, RAP1A, RPL15, RPL18, SEMA4C, SF3A1, TRAPPC3, TXNDC5, UROD

Column: 41598_2024_51427_MOESM2_ESM.xlsx-8_ShScr_TMZ_Jensen_Enrichr-Unnamed_151
Caption: DMSO and shMfn1 TMZ cells, respectively, detected in three replicates per condition (Supplementary Dataset **S1**)  Supplementary Dataset S1
Genes (38): AAK1, ADRM1, ANXA1, ARCN1, ATXN10, BAG6, CDH13, CHPF, CSTB, CTNNB1, DLD, DPP7, DUSP3, FLNC, GOT1, GOT2, HNRNPA3, HSPA8, IDUA, NIT2, NPM1, NUCB1, PAFAH1B1, PDXK, PKD1L1, RPL15, RPL18, RPL19, RPS3, RUVBL2, SDF2L1, SEC23A, SF3A1, SIAE, SOD2, SPR, TXNDC5, ZYX

Column: 41598_2024_51427_MOESM2_ESM.xlsx-8_ShScr_TMZ_Jensen_Enrichr-Unnamed_152
Caption: DMSO and shMfn1 TMZ cells, respectively, detected in three replicates per condition (Supplementary Dataset **S1**)  Supplementary Dataset S1
Genes (37): AHCY, ANXA1, ASAH1, ATXN10, CAMK2D, CD9, CFL2, CIAPIN1, CTNNA1, CTNNB1, FARP1, FUS, GFPT1, GOT1, GOT2, HSPA4, IMMT, KTN1, MCM2, ME1, NPM1, NQO2, PDCD6, PDLIM5, PIN1, PSAP, PTGES3, RAB1B, RAB7A, RPS2, SLC3A2, STIP1, SUGT1, TPI1, TUBB4B, UBE2K, YKT6

Column: 41598_2024_51427_MOESM2_ESM.xlsx-8_ShScr_TMZ_Jensen_Enrichr-Unnamed_153
Caption: DMSO and shMfn1 TMZ cells, respectively, detected in three replicates per condition (Supplementary Dataset **S1**)  Supplementary Dataset S1
Genes (38): ACO1, AGRN, AGT, ANXA2, ARPC4, ATP1A2, BAX, CANT1, CHPF, CTNNA2, DYNC1I2, EIF3E, FLNB, GFPT1, GOT2, GRN, KTN1, LDLR, MDH1, MSN, NAPA, NES, PACSIN2, PGM2, PSAP, PSMC5, PTGES3, ROCK1, RPL35A, RUVBL1, SF3B1, STAT1, STX12, SUGT1, TPI1, UBE2D2, USO1, WASF2

Column: 41598_2024_51427_MOESM2_ESM.xlsx-8_ShScr_TMZ_Jensen_Enrichr-Unnamed_154
Caption: DMSO and shMfn1 TMZ cells, respectively, detected in three replicates per condition (Supplementary Dataset **S1**)  Supplementary Dataset S1
Genes (37): ACO2, AGRN, ANXA2, ARPC4, ARPC5, ATP6V1H, CCT8, CSE1L, CSTB, CTNNA2, DCTN2, DTD1, EIF4B, ESD, GFPT1, GSTO1, GSTP1, HNRNPAB, ITGAV, KPNA4, M6PR, MDH2, PDCD6, PSMC6, RAB1A, RAN, ROCK1, RPL35A, SF3B1, SOD1, SRI, STAT1, STX12, TJP2, TYRP1, UBE2M, VAPA

Column: 41598_2024_51427_MOESM2_ESM.xlsx-8_ShScr_TMZ_Jensen_Enrichr-Unnamed_155
Caption: DMSO and shMfn1 TMZ cells, respectively, detected in three replicates per condition (Supplementary Dataset **S1**)  Supplementary Dataset S1
Genes (36): AHNAK, ARPC4, ARPC5, ATP1A1, ATP6V1D, AXL, CAB39, COPS4, CSE1L, DCTN1, EEF2, EIF3M, ELAVL1, ERC1, GALC, GNAI3, GSTO1, HNRNPAB, KPNA2, MDH2, MSN, NIT2, PARK7, PDLIM5, PFKP, PGAM1, PSMC3, PTGES3, RPL17, RPL19, SEC23A, TFPI, TJP2, TPR, USP14, YKT6

Column: 41598_2024_51427_MOESM2_ESM.xlsx-8_ShScr_TMZ_Jensen_Enrichr-Unnamed_156
Caption: DMSO and shMfn1 TMZ cells, respectively, detected in three replicates per condition (Supplementary Dataset **S1**)  Supplementary Dataset S1
Genes (36): ACTC1, ANXA4, APEH, ARPC5, CAMK2D, CAPG, COPS3, CST6, CXCL10, DCTN2, EEF2, EIF2S1, EIF3M, GPC6, GSTP1, HSPA1A, ITGB1, KPNA3, MGAT4B, PAIP1, PGAM1, PGLS, PLXNA1, PROS1, PSMC3, PSMC4, RAB1B, RBM3, RPL19, SEC23A, SORBS1, SORT1, THBS1, TXNDC5, USP9X, YKT6

Column: 41598_2024_51427_MOESM2_ESM.xlsx-8_ShScr_TMZ_Jensen_Enrichr-Unnamed_157
Caption: DMSO and shMfn1 TMZ cells, respectively, detected in three replicates per condition (Supplementary Dataset **S1**)  Supplementary Dataset S1
Genes (35): AGL, AHNAK, ANXA4, ANXA5, AP1M1, APEX1, ARPC2, AXL, CAMK2D, DCTN3, DNM1L, EEF2, EIF3L, GFAP, GNAI2, GSR, HSP90AB1, IGF2R, LDLR, MVP, NAE1, NSFL1C, PLOD1, PPP1CA, PSMC3, RPL10A, RPL7A, SF3A1, SLC3A2, THBS1, TJP2, TPD52, VPS4B, WASF2, ZYX

Column: 41598_2024_51427_MOESM2_ESM.xlsx-8_ShScr_TMZ_Jensen_Enrichr-Unnamed_158
Caption: DMSO and shMfn1 TMZ cells, respectively, detected in three replicates per condition (Supplementary Dataset **S1**)  Supplementary Dataset S1
Genes (32): ADRM1, AHCY, ANXA5, APEX1, ARPC3, ATP1A1, CASP8, CD9, CDC42, COPS6, CRMP1, CXCL10, EIF3L, ETFA, FARP1, GNAO1, GSN, GSS, HNRNPA2B1, HSPA8, HSPD1, IPO7, NEO1, NUDT21, NUTF2, PAK2, PARK7, PLTP, PSMC1, RAB1B, USO1, USP5

Column: 41598_2024_51427_MOESM2_ESM.xlsx-8_ShScr_TMZ_Jensen_Enrichr-Unnamed_159
Caption: DMSO and shMfn1 TMZ cells, respectively, detected in three replicates per condition (Supplementary Dataset **S1**)  Supplementary Dataset S1
Genes (35): ACP1, APEH, APEX1, ARPC2, BAX, CD9, CNPY3, COPS5, CXCL10, DYNLL1, EIF3I, ETFB, GOT1, GPNMB, GSR, HSPD1, IDUA, IPO5, MDH1, NACA, NUCB1, NUTF2, PGM2, PSMC5, QDPR, RANBP1, SELENBP1, SORBS1, SORT1, STAT1, THBS1, TIA1, TIMM13, TYRP1, VPS4B

Column: 41598_2024_51427_MOESM2_ESM.xlsx-8_ShScr_TMZ_Jensen_Enrichr-Unnamed_160
Caption: DMSO and shMfn1 TMZ cells, respectively, detected in three replicates per condition (Supplementary Dataset **S1**)  Supplementary Dataset S1
Genes (34): AAK1, ACO1, AGL, AGRN, ARCN1, ARPC2, ARPC3, ATOX1, BMP1, CAPZB, CDC42, CIAPIN1, CRIP2, CST3, CTNNB1, DYNLL1, EIF3I, FUS, GNAI3, GPC1, GSR, HSPD1, M6PR, PGD, PGLS, PGM1, PPP1CB, PSMC2, PSMC6, PTGR2, RAB1B, RPL10A, STAT1, USO1

Column: 41598_2024_51427_MOESM2_ESM.xlsx-8_ShScr_TMZ_Jensen_Enrichr-Unnamed_161
Caption: DMSO and shMfn1 TMZ cells, respectively, detected in three replicates per condition (Supplementary Dataset **S1**)  Supplementary Dataset S1
Genes (34): ACO1, ALB, AP2B1, API5, ARCN1, ARPC3, CDC42, CHPF, EIF5A, GGH, HDGF, HNRNPA2B1, ILF2, IPO7, IPO9, KTN1, LMAN2, MDH2, NACA, NIT2, PGM1, PKD1L1, PPP1CA, PSMC2, PSMC3, PTGR2, SERPINB8, SH3BGRL, SORBS1, SPP1, SPR, STRN3, TYRP1, USO1

Column: 41598_2024_51427_MOESM2_ESM.xlsx-8_ShScr_TMZ_Jensen_Enrichr-Unnamed_162
Caption: DMSO and shMfn1 TMZ cells, respectively, detected in three replicates per condition (Supplementary Dataset **S1**)  Supplementary Dataset S1
Genes (34): ACLY, ACO1, ACTR2, AGL, CAPRIN1, CDC42, CDK2, DNPEP, DRG1, FABP5, GANAB, GFPT1, GNAI3, HNRNPA2B1, IGF2R, IPO5, ITGB1, KTN1, ME1, NACA, NIT2, NUDT21, P4HB, PDCD6, PSMC5, RPL13, RPS3, SERPINB8, SORBS1, SRI, TYRP1, UROD, VAMP8, YWHAG

Column: 41598_2024_51427_MOESM2_ESM.xlsx-8_ShScr_TMZ_Jensen_Enrichr-Unnamed_163
Caption: DMSO and shMfn1 TMZ cells, respectively, detected in three replicates per condition (Supplementary Dataset **S1**)  Supplementary Dataset S1
Genes (35): ARCN1, ATP1A2, ATP6AP1, CCL5, COPS2, COPS4, CSE1L, CTNNA1, DDB1, DRG1, EIF3G, EIF5B, GFAP, GNAI3, GNAS, GNB1, GPNMB, GSS, HSP90AB1, ILF3, ITGB1, MAPK1, MARCKS, NAPG, NIT2, PGM2, PPP1CA, PPP1CB, PSMC4, PSMC5, PSMC6, RUVBL2, SELENBP1, VAMP8, VIM

Column: 41598_2024_51427_MOESM2_ESM.xlsx-8_ShScr_TMZ_Jensen_Enrichr-Unnamed_164
Caption: DMSO and shMfn1 TMZ cells, respectively, detected in three replicates per condition (Supplementary Dataset **S1**)  Supplementary Dataset S1
Genes (34): AAK1, ALB, APEX1, ARCN1, ARPC2, ATP1A1, CAPG, CCT8, CFL2, CLN5, COPS3, CREG1, CYCS, DCXR, DDB1, EIF3G, EIF3H, ETFA, HSP90AA1, HSP90AB1, ITGAV, ITGB1, KTN1, LIMA1, LMAN2, MAPK1, NUCLEOLIN, PROS1, PSMA5, PSMC3, PSMC6, RAB11B, TARDBP, UROD

Column: 41598_2024_51427_MOESM2_ESM.xlsx-8_ShScr_TMZ_Jensen_Enrichr-Unnamed_165
Caption: DMSO and shMfn1 TMZ cells, respectively, detected in three replicates per condition (Supplementary Dataset **S1**)  Supplementary Dataset S1
Genes (35): ATP6AP2, CDC42, CDK2, CPE, CTNNA1, CTNNA2, EIF3E, EIF3H, ERC1, ETFA, ETFB, FABP5, FKBP1A, GNAS, GPC1, HADHB, HSP90AB1, HSPA1A, KTN1, MAN2B2, MYO1C, NAPG, NSFL1C, PLOD1, PSMA5, PSMB4, PSMC1, PSMC3, RAB10, RPL18, RUVBL1, RUVBL2, SLC3A2, SRSF2, VBP1

Column: 41598_2024_51427_MOESM2_ESM.xlsx-8_ShScr_TMZ_Jensen_Enrichr-Unnamed_166
Caption: DMSO and shMfn1 TMZ cells, respectively, detected in three replicates per condition (Supplementary Dataset **S1**)  Supplementary Dataset S1
Genes (33): ATP1A1, CAPZB, CCT7, CFL2, COPS6, COPS8, EIF3E, EIF3F, ERP29, ERP44, ETFA, ETFB, FABP5, GANAB, GNAI2, GNB2, HADHB, LMAN2, NRAS, PARK7, PDLIM5, PGLS, PIN1, PSMA6, PSMC2, PSMC4, PSMC5, RPL13A, TOM1, TPP1, VAPA, VPS37C, YKT6

Column: 41598_2024_51427_MOESM2_ESM.xlsx-8_ShScr_TMZ_Jensen_Enrichr-Unnamed_167
Caption: DMSO and shMfn1 TMZ cells, respectively, detected in three replicates per condition (Supplementary Dataset **S1**)  Supplementary Dataset S1
Genes (34): AHSA1, APEH, APEX1, AXL, CAPZB, CD9, CLN5, COPS5, CTPS1, DNM1L, EIF3C, EIF3F, EIF4G1, ETFB, FKBP9, GLOD4, GNB1, HNRNPA2B1, ITGB1, KPNA2, MGAT5, PSMA3, PSMA6, PSMB5, PSMC1, PSMC6, RPL17, RUVBL1, SEC23B, SPP1, SPR, THBS1, UBE2K, YKT6

Column: 41598_2024_51427_MOESM2_ESM.xlsx-8_ShScr_TMZ_Jensen_Enrichr-Unnamed_168
Caption: DMSO and shMfn1 TMZ cells, respectively, detected in three replicates per condition (Supplementary Dataset **S1**)  Supplementary Dataset S1
Genes (31): ARPC3, CAPZA1, CAPZB, CCT5, CDK2, CKB, CTNNB1, EIF3C, EIF3D, FKBP4, GPC6, HSPD1, ITGB1, KPNA3, LAMP2, LDLR, LGALS3BP, LMAN2, NEDD4, NEO1, PGM2, PLSCR1, PSMA3, PSMB3, PSMC1, PSMC2, PSMC3, RAD23A, RPL10A, RPS3A, SPR

Column: 41598_2024_51427_MOESM2_ESM.xlsx-8_ShScr_TMZ_Jensen_Enrichr-Unnamed_169
Caption: DMSO and shMfn1 TMZ cells, respectively, detected in three replicates per condition (Supplementary Dataset **S1**)  Supplementary Dataset S1
Genes (32): ABI1, ACP1, AGA, ATXN10, BZW1, CCT4, CDC42, COPS2, EIF3A, EIF3D, FLNA, GPC1, HDGF, HMGB2, ITGAV, KPNB1, LDLR, PGM2, PLSCR1, PSMA4, PSMC2, PSMC4, RAD23B, REXO2, SERBP1, SPR, TOM1, TPD52, TPP1, WDR1, YKT6, YWHAE

Column: 41598_2024_51427_MOESM2_ESM.xlsx-8_ShScr_TMZ_Jensen_Enrichr-Unnamed_170
Caption: DMSO and shMfn1 TMZ cells, respectively, detected in three replicates per condition (Supplementary Dataset **S1**)  Supplementary Dataset S1
Genes (31): ABI1, APEX1, CIAPIN1, CKAP5, CTNNA1, CXCL1, EIF3A, EIF3B, FARP1, GANAB, HSP90AB1, IPO7, ITGAV, KHDRBS1, KPNA4, MAN2B1, MAP2K1, MCM7, PGLS, PGM1, PGM2, PIN1, PSMA4, RPL13, SEC23B, SIAE, SNCA, SPTB, SUGT1, TUBB2A, ZYX

Column: 41598_2024_51427_MOESM2_ESM.xlsx-8_ShScr_TMZ_Jensen_Enrichr-Unnamed_171
Caption: DMSO and shMfn1 TMZ cells, respectively, detected in three replicates per condition (Supplementary Dataset **S1**)  Supplementary Dataset S1
Genes (31): ACP1, AGRN, BRK1, CPE, CUL5, EEF1D, EIF3B, EIF5A, GPC6, GPNMB, GSR, HMGB1, IPO5, ITGAV, ITGB1, KPNA2, LAMTOR3, LDLR, MAPK1, NPM1, NUCB1, PGLS, PSMA1, PSMC1, SORT1, TARDBP, TNFRSF1A, TUBB2A, USP5, WDR1, ZYX

Column: 41598_2024_51427_MOESM2_ESM.xlsx-8_ShScr_TMZ_Jensen_Enrichr-Unnamed_172
Caption: DMSO and shMfn1 TMZ cells, respectively, detected in three replicates per condition (Supplementary Dataset **S1**)  Supplementary Dataset S1
Genes (29): ACTR2, BRK1, CRLF1, CTNNB1, DNM1L, ETFB, FLNB, GSN, HSP90AB1, HSPA1A, KPNA3, LCP1, LDLR, LMAN2, MCM3, NUCB1, PGLS, PGM1, PPP1CB, PSMA1, PSMA2, RPS7, SEC23B, SEMA4C, SGCD, SMYD5, SNCA, TJP2, TPP2

Column: 41598_2024_51427_MOESM2_ESM.xlsx-8_ShScr_TMZ_Jensen_Enrichr-Unnamed_173
Caption: DMSO and shMfn1 TMZ cells, respectively, detected in three replicates per condition (Supplementary Dataset **S1**)  Supplementary Dataset S1
Genes (29): ACP1, ADRM1, AGA, AGRN, ARL3, CASP8, CBR3, CIAPIN1, COPG2, COPS8, CSF1, CTNNA1, CYB5A, EIF3E, EIF5A, EIF5B, GAPDH, HMGB1, IPO9, IST1, LDLR, MYH9, NAP1L1, OAF, PSMA2, SGCE, TJP2, TPD52, TXNL1

Column: 41598_2024_51427_MOESM2_ESM.xlsx-8_ShScr_TMZ_Jensen_Enrichr-Unnamed_174
Caption: DMSO and shMfn1 TMZ cells, respectively, detected in three replicates per condition (Supplementary Dataset **S1**)  Supplementary Dataset S1
Genes (25): ACTR3, AP2B1, CA6, CHPF, COPG1, GLO1, HSP90AA1, MET, NES, OAF, PDLIM5, PFDN2, PFKP, PGM1, PTPN23, RPS8, SGCD, SNCA, SORT1, TCP1, TUBB4B, UBE2D2, UROD, USP5, YKT6

Column: 41598_2024_51427_MOESM2_ESM.xlsx-8_ShScr_TMZ_Jensen_Enrichr-Unnamed_175
Caption: DMSO and shMfn1 TMZ cells, respectively, detected in three replicates per condition (Supplementary Dataset **S1**)  Supplementary Dataset S1
Genes (29): ACTR2, AGRN, ARCN1, CAPZB, CNPY3, CSE1L, CYB5A, EIF5A, GALNT2, GSN, HK1, HSPE1, ITGAV, KTN1, LCP1, MCM7, PARK7, PDCD6, PRPS1, RAN, RPL18, RPS6, RUVBL2, SEC23B, SGSH, TCP1, TMEM106B, UBR4, VBP1

Column: 41598_2024_51427_MOESM2_ESM.xlsx-8_ShScr_TMZ_Jensen_Enrichr-Unnamed_176
Caption: DMSO and shMfn1 TMZ cells, respectively, detected in three replicates per condition (Supplementary Dataset **S1**)  Supplementary Dataset S1
Genes (28): ACTR3, ANGPT2, ANGPTL2, ASS1, CFL2, CSE1L, CUL1, DTD1, GM2A, GUSB, HSP90AA1, HSPA1A, LAMTOR3, LDLR, MYO1C, PARK7, PGD, PTPN23, RPL10A, SEC23A, SEMA4C, SGCE, SMPDL3A, SOD1, SORT1, TMEM106B, UBE2D2, VPS37C

Column: 41598_2024_51427_MOESM2_ESM.xlsx-8_ShScr_TMZ_Jensen_Enrichr-Unnamed_177
Caption: DMSO and shMfn1 TMZ cells, respectively, detected in three replicates per condition (Supplementary Dataset **S1**)  Supplementary Dataset S1
Genes (29): ACTR2, AHSA1, ANGPTL2, AP1G1, AXL, CANT1, CCT4, CCT5, CNPY3, CSE1L, CSF1, ILF2, IPO7, ITGA4, MDH1, MRI1, NEO1, PLEC, PPP1CB, PROS1, RAB11B, RBM3, RPL7A, RUVBL1, SEMA4C, SOD1, TJP2, TKT, TTC1
